Source: Rummagene, which extracts columns of genes from supplementary tables. Genes are given as human symbols even where the study used another organism, and not in the table's order.

Genes (50): AHCYL2, AQP1, ATRNL1, CAPS, CD24, CEND1, CTNS, DNER, ENPP2, F5, FBLN1, FBP2, FMNL2, FTH1, FXYD1, GALNT11, HVCN1, KLHL21, KRT5, MAP10, MAST4, MFRP, MT-ATP6, MT-CO2, MT-CYB, MT-ND1, MT-ND2, MT-ND3, MT-ND4, MT-ND4L, MT-ND6, NT5DC1, NWD1, PEG3, PRLR, SERPINF1, SFRP1, SLC12A4, SLC13A4, SLC16A12, SLC19A1, SLC23A2, SLC4A10, SLC5A5, SOSTDC1, TGFBI, TMCO4, TTR, TYRP1, WFIKKN2
Column: 13073_2026_1814_MOESM3_ESM.xlsx-Robust_NMF_Programs-CPP_07_rank2-12_run8_8

Genes (50): ADAMTS17, AIFM3, AJAP1, ARVCF, ATOSA, CCNL2, CLASRP, COL9A1, CSAD, DDX17, DLG4, DPH6, EPB41L4A, FAM111A, GABBR1, GOLGA8B, HDC, IKBKB, INF2, KANSL1, LENG8, LGI1, LUC7L3, MAPK8IP3, MEGF6, MPP3, MYO5C, NPNT, OBSCN, OFD1, PABIR1, PCBP4, PLEKHG4B, RGL3, ROBO3, RUFY3, SH3GLB2, SLCO3A1, SMAD3, STAU2, SYCP2, TMEM74B, TRO, TSPYL2, UACA, VPS13B, ZMAT1, ZNF334, ZNF407, ZNF580
Column: 13073_2026_1814_MOESM3_ESM.xlsx-Robust_NMF_Programs-CPP_08_rank2-12_run4_1

Genes (50): ADIRF, APP, AQP1, AQP4, ARL4D, ATP1A2, B2M, CA4, CD74, CDH22, CFI, CHGB, CHSY1, CLU, COLEC12, CP, CPE, CRABP2, DKK3, ECRG4, EFEMP1, FBLN1, GALNT10, HSP90AA1, IGFBP2, IGFBP5, IGFBP7, KDR, MAOB, MAP1B, MSX1, NNAT, PCP4, PCSK2, PLPP3, PLTP, PRLR, PRND, PRNP, PSAP, PTPRN2, SLC16A9, SLIT3, SPARCL1, SPOCK1, SPOCK2, SYNM, TMSB4X, VIM, WLS
Column: 13073_2026_1814_MOESM3_ESM.xlsx-Robust_NMF_Programs-CPP_08_rank2-12_run4_2

Genes (50): ABCA4, ADTRP, AHCYL2, CCN2, DDIT3, DNER, ECRG4, ENPP2, EPHX1, EZR, F5, FAM107A, FBLN1, FBP2, GDF15, GPNMB, HSPA1A, HSPA1B, HTR2C, IGFBP7, KLHL21, MFRP, MT-ATP6, MT-CO2, MT-CO3, MT-CYB, MT-ND1, MT-ND2, MT-ND3, MT-ND4, MT-ND4L, MT-ND5, MT-ND6, NFKBIA, OGDHL, PCSK1N, PRLR, RRAD, SERPINF1, SFRP1, SGK1, SLC13A4, SLC39A12, SLC4A10, SLCO1C1, SOD2, SOSTDC1, TTR, TYRP1, VIM
Column: 13073_2026_1814_MOESM3_ESM.xlsx-Robust_NMF_Programs-CPP_08_rank2-12_run8_2

Genes (50): ACADVL, ACAP3, ACOT11, ARGLU1, ARMC2, BEST4, BTBD19, C6orf118, CDHR3, CFAP100, CLK4, DEF6, DOCK5, DYNLT4, EFHC1, FAM221A, FYB2, GATAD1, HTR2C, IFRD1, KIF12, KY, L3HYPDH, MCF2L, MIOS, MROH7, NPHP1, NRBP2, ODAD1, PABIR3, PILRB, PLEKHH2, PNISR, RSRP1, SHTN1, SLC24A4, SLC25A27, SLC9C2, SLCO1C1, SPAG8, SRSF2, STRIP2, TIA1, TMEM234, TRMT11, VEGFA, VPS52, WDR97, ZNF76, ZRANB2
Column: 13073_2026_1814_MOESM3_ESM.xlsx-Robust_NMF_Programs-CPP_08_rank2-12_run8_5; 13073_2026_1814_MOESM3_ESM.xlsx-Remaining_Robust_NMFs-CPP_08_rank2-12_run8_5

Genes (50): AGBL2, ANKDD1B, CAPS2, CCDC13, CCDC78, CFAP100, CFAP157, CFAP43, CFAP45, CFAP46, CFAP52, CFAP54, CFAP70, CFAP73, CFAP99, CIMAP1B, CROCC, DAPK1, DLEC1, DNAAF1, DNAH1, DNAH10, DNAH11, DNAH9, DNAI1, DNAI2, DOC2A, DYNC2I1, EPPK1, FRMPD2, HAGHL, LCAT, LGI4, LRRC71, MAPK15, ROPN1L, SCIN, SLC47A2, SPAG17, SPAG8, SPEF2, SYNE1, TMEM232, TOGARAM2, TTLL9, TYMP, UBXN11, ULK4, VWA3A, ZBBX
Column: 13073_2026_1814_MOESM3_ESM.xlsx-Robust_NMF_Programs-CPP_08_rank2-12_run11_9

Genes (50): APOE, B2M, BST2, C1QB, C1QC, C3, CD163, CD4, CD74, COL1A1, COL1A2, COL3A1, COL4A1, CSF1R, CSF2RA, CYTH1, DDIT4, FCGBP, FN1, HSPA6, ITGB2, IVNS1ABP, KCTD12, LAPTM5, LYZ, MGP, MRC1, MS4A6A, MT-CO2, MT-CYB, MT-ND1, MT-ND2, MT-ND3, MT-ND4, MT-ND4L, MT-ND5, MT-ND6, OLR1, RNASE1, S100A9, SAT1, SLC11A1, SLCO2B1, SPP1, SRGN, STAB1, STX3, TXNIP, VIM, VWF
Column: 13073_2026_1814_MOESM3_ESM.xlsx-Robust_NMF_Programs-CPP_08_rank2-12_run11_10

Genes (50): ARID5B, ATF3, ATP1B3, BTG2, CCN1, CCN2, CCNL1, DNAJB1, DUSP1, EGR1, EGR2, EGR3, ELL2, ERRFI1, FOS, FOSB, FOSL2, GBP1, GEM, HOMER1, HSPA1B, HSPH1, IER2, IRF1, JUN, JUNB, LMNA, MAP2K3, MAP3K8, MCL1, MICALL2, NAB2, NFKB2, NFKBIA, NR4A1, NR4A2, NR4A3, PER1, RCAN1, RRAD, SOCS3, TAGLN, TNFRSF12A, TOB1, TPM1, TRIB1, TSC22D2, USP36, ZFP36, ZNF331
Column: 13073_2026_1814_MOESM3_ESM.xlsx-Robust_NMF_Programs-CPP_08_rank2-12_run12_12

Genes (50): AGBL2, ANKDD1B, CCDC13, CCDC40, CCDC78, CDHR3, CFAP100, CFAP157, CFAP43, CFAP45, CFAP46, CFAP47, CFAP52, CFAP54, CFAP69, CFAP73, CIMAP1B, CROCC, DAPK1, DNAAF1, DNAH10, DNAH7, DNAH9, DNAI1, DNAI2, DYNC2I1, FRMPD2, HAGHL, KIAA2012, LRRC46, LRRC71, MAPK15, MOK, PDK4, ROPN1L, SCIN, SLC47A2, SMARCA1, SPAG17, SPAG8, SPEF2, SYNE1, TMEM232, TRPV4, TTLL9, TYMP, UBXN11, ULK4, VWA3A, ZBBX
Column: 13073_2026_1814_MOESM3_ESM.xlsx-Robust_NMF_Programs-CPP_09_rank2-12_run3_3

Genes (50): ALKBH6, APC2, APOL6, ARHGAP26, ATP1A2, C8orf76, CA4, CADM1, CD44, CDH22, CFB, COL12A1, CP, DDIT4, GALNT10, GREB1L, GRIN2C, HSF4, ID1, ID4, IGFBP3, IGFBP5, IRF1, MAOB, MAP1B, MSX1, MTF2, NSG1, NTRK3, PAMR1, PCDH7, PCSK2, PDE4D, PKP2, PLCXD3, PRND, PRNP, RANBP17, SH3TC2, SPARCL1, SPOCK1, STAC2, SYDE2, SYNM, TFPI2, VEGFA, VTN, WDFY3, WLS, ZNF285
Column: 13073_2026_1814_MOESM3_ESM.xlsx-Robust_NMF_Programs-CPP_09_rank2-12_run9_7; 13073_2026_1814_MOESM3_ESM.xlsx-Remaining_Robust_NMFs-CPP_09_rank2-12_run9_7

Genes (50): APP, AQP1, ATP1A2, B2M, CA2, CADM1, COLEC12, CPE, DKK3, DNER, ECRG4, EFEMP1, ENPP2, EPAS1, EPHX1, F5, FBLN1, FOLR1, HSPB1, HTR2C, IGFBP7, MFRP, MT-ATP6, MT-CO2, MT-CO3, MT-CYB, MT-ND1, MT-ND2, MT-ND3, MT-ND4, MT-ND4L, MT-ND5, MT-ND6, NNAT, PCP4, PCSK1N, PLTP, PPP1R1B, PRLR, PRNP, PSAP, SFRP1, SPARCL1, SPOCK1, SULF1, TMSB4X, TPPP3, TTR, TYRP1, VIM
Column: 13073_2026_1814_MOESM3_ESM.xlsx-Robust_NMF_Programs-CPP_09_rank2-12_run11_4

Genes (50): APOL6, ARID5B, ATF3, BHLHE40, BMAL2, BTG2, CCN1, CCN2, CSRNP1, DUSP1, EGR1, EGR2, EGR3, ELL2, EPHA2, FAM107A, FOS, FOSB, GEM, IER2, JUN, JUNB, LMNA, MAFK, MAP2K3, MAP3K8, MCL1, MSS51, NFKB2, NR4A1, NR4A2, NR4A3, PER1, PIM1, PRMT9, RCAN1, RGS16, RHOB, SAT1, SOCS3, SPHK1, TAC1, TAGLN, THBS1, TNFRSF12A, TOB1, TSC22D2, USP36, ZFP36, ZNF331
Column: 13073_2026_1814_MOESM3_ESM.xlsx-Robust_NMF_Programs-CPP_09_rank2-12_run12_6

Genes (50): A2M, ADAP2, ANKFN1, APOD, APOE, ARRDC2, C1QA, C1QB, C2orf92, C3, C3AR1, C9orf43, CD163, CD68, CD74, CD93, COL1A1, CSF2RA, CYB5R4, DAAM1, DEF6, DPYD, EHBP1L1, ENG, FAM111A, FCGBP, FCHO1, FN1, GIMAP4, GPR34, HECTD2, ITGB2, KATNBL1, KCTD9, LPAR6, LPL, MST1, NDE1, NUP42, PACS2, PCDHGA2, PPP1R21, RBM26, SATB2, SCNN1D, SPP1, STAB1, TAS2R14, TEKT2, TXNIP
Column: 13073_2026_1814_MOESM3_ESM.xlsx-Robust_NMF_Programs-CPP_09_rank2-12_run12_7

Genes (50): A2M, ADGRG1, AIF1, APOE, B2M, C1QA, C1QB, C1QC, C3, CD163, CD68, CD74, CEBPD, CSF1R, CSF2RA, CYBB, FCER1G, FCGBP, FN1, GPR34, GSN, HBA2, HCLS1, HMOX1, JUNB, KCTD12, LAPTM5, LGALS1, LYZ, MGP, MS4A6A, MT-ATP6, MT-CO2, MT-CYB, MT-ND1, MT-ND2, MT-ND3, MT-ND4, MT-ND4L, MT-ND5, MT-ND6, PADI2, SAT1, SLCO2B1, SOD2, SPI1, SPP1, STAB1, TMSB4X, VIM
Column: 13073_2026_1814_MOESM3_ESM.xlsx-Robust_NMF_Programs-CPP_10_rank2-12_run4_2

Genes (50): AHCYL2, ANKDD1B, BEST4, C14orf180, CDHR3, CFAP100, CFAP157, CFAP43, CFAP45, CFAP46, CFAP47, CFAP52, CFAP61, CFAP96, CIMAP1B, CROCC, DAPK1, DLEC1, DNAAF1, DNAH1, DNAH10, DNAH11, DNAH12, DNAH9, DNAI1, DNAI2, DYNLT4, EFCAB12, FRMPD2, HAGHL, HYDIN, LRRC46, LRRC71, MAPK15, NEK10, NWD1, PDK4, SERPINI2, SLC12A4, SLC16A12, SLC47A2, SPAG17, SPAG8, SPEF2, SYNE1, TMEM232, TRMT9B, TRPV4, TTC29, ZBBX
Column: 13073_2026_1814_MOESM3_ESM.xlsx-Robust_NMF_Programs-CPP_10_rank2-12_run5_1

Genes (50): AAAS, ABCC5, ACAD11, ACADVL, ACOT11, ALPK3, ARGLU1, ARIH2, ATOSA, CCNL2, COL4A5, COL5A3, CPNE9, CSAD, DDX5, DMXL2, ENOSF1, GIGYF1, GLIS3, GRIA2, LENG8, LUC7L3, MAP3K8, MAPK10, MED12L, MICAL3, MID1, MST1, MTG1, MYRFL, NKTR, NPNT, OBSCN, PABIR1, PHC1, PILRB, PLCG1, PNISR, PRKG1, RAB3IP, RBM25, RYR3, SLCO1B3, SPTAN1, SUGP2, TRPM3, UNC80, VWA5B1, WHRN, ZMAT1
Column: 13073_2026_1814_MOESM3_ESM.xlsx-Robust_NMF_Programs-CPP_10_rank2-12_run5_4

Genes (50): ADCYAP1, APLP2, APP, AQP1, ATP1A2, ATP1A3, ATP1B2, C1R, C1S, CCK, CHGB, CLU, COLEC12, CP, CPE, CPVL, DKK3, ECRG4, EFEMP1, ENPP2, GNS, GRN, IGFBP2, IGFBP5, IQSEC3, ITM2C, LGALS3BP, LRATD2, LRP8, MATN2, MDK, NDNF, PCSK2, PDGFRA, PLBD1, PLTP, PSAP, PTPRN, RBP1, RELN, SCGB1D2, SLIT2, SPARC, SPARCL1, SST, TAC1, TIMP1, TYRP1, WFIKKN2, WLS
Column: 13073_2026_1814_MOESM3_ESM.xlsx-Robust_NMF_Programs-CPP_10_rank2-12_run7_1

Genes (50): ABCA5, ANXA1, ASPG, B2M, BCL9L, BGN, CCL2, CCN2, CDKN2B, CLEC3B, COL1A1, COL1A2, COL3A1, COL6A2, DCN, DRAM1, EXOG, FLRT2, FN1, GABRE, HSPG2, KPTN, L1CAM, LRRN1, MGP, NFKB2, NRP2, OSGEPL1, PDLIM4, PLA2G4C, PLAC9, PTN, RNF19A, S100A6, SAMD12, SEC14L6, SERPINA3, SLC4A11, SOD2, SYNM, TAGLN, TMEM54, TNFAIP2, TNFRSF12A, TRAF1, TRIM38, UPP1, VCAM1, VIM, WNK3
Column: 13073_2026_1814_MOESM3_ESM.xlsx-Robust_NMF_Programs-CPP_10_rank2-12_run10_6; 13073_2026_1814_MOESM3_ESM.xlsx-Remaining_Robust_NMFs-CPP_10_rank2-12_run10_6

Genes (50): ABCA1, ABCA4, AFG1L, AHCYL2, C14orf180, COL4A3, COXFA4, DMAC2, DNER, DYNC1I1, F5, FBLN1, FBP2, FRZB, GDF15, H2AC25, INPP5K, LHFPL6, MARCHF3, MFAP3L, MIOS, MMP14, MROH1, NTN4, PDE5A, PDK4, PLAC9, PPP1R1B, PRKCQ, PRLR, RGS11, SAMHD1, SCARF1, SERPINF1, SFRP1, SGK1, SLC12A4, SLC16A12, SLC38A11, SLC5A5, SMARCA1, SMC6, SOD3, SOSTDC1, STRIP2, SULF1, TLCD4, TRIM22, TRMT9B, TTC39C
Column: 13073_2026_1814_MOESM3_ESM.xlsx-Robust_NMF_Programs-CPP_10_rank2-12_run12_1; 13073_2026_1814_MOESM3_ESM.xlsx-Remaining_Robust_NMFs-CPP_10_rank2-12_run12_1

Genes (50): ACKR3, ADCYAP1, ADGRL3, AFAP1, AGRN, AJAP1, ATP1B3, BMP4, C1S, CADM1, CD83, CDO1, CFI, CHSY1, CLU, COL6A2, COL9A3, CP, ECRG4, EFEMP1, EGFR, FNDC3B, GFRA2, GLIS3, ID4, IGFBP2, IGFBP5, ITM2C, KLHL29, KRT8, LAMB1, LRP1, LRP8, MATN2, MEGF11, NPY, PDE4D, PLEKHG4B, PODXL, PSAT1, PTGDS, RNF182, SLC20A1, SLIT3, SPARCL1, SV2C, SYNM, THSD4, WLS, WNT2B
Column: 13073_2026_1814_MOESM3_ESM.xlsx-Robust_NMF_Programs-CPP_11_rank2-10_run3_2

Genes (50): ACOT11, AGBL2, ANKDD1B, ARIH2, C6orf118, CCDC13, CCDC40, CDHR3, CDK5RAP3, CFAP100, CFAP157, CFAP43, CFAP44, CFAP45, CFAP46, CFAP54, CFAP70, CFAP73, CFAP96, CIMAP1B, COL9A1, CROCC, CSPP1, DLEC1, DNAAF1, DNAH11, DNAH7, DNAI1, DYNC2I1, EFHC1, INTU, MAPK15, MOK, MROH7, ODAD1, RGL2, SNRPC, SPAG17, SPAG8, SPEF2, SYNE1, TEKT2, TNFRSF25, TOGARAM2, TRPM3, TTLL9, UBXN11, ULK4, VWA3A, ZBBX
Column: 13073_2026_1814_MOESM3_ESM.xlsx-Robust_NMF_Programs-CPP_11_rank2-10_run3_3

Genes (50): A2M, AIF1, APOE, BST2, BTG2, C1QA, C1QB, C1QC, C3, CD14, CD163, CD4, CD68, CD74, CIITA, CSF1R, CXCR4, CYBB, ENG, FCER1G, FCGBP, FCGR3A, FGL2, FN1, FXYD5, HCLS1, ITGB2, JUN, JUNB, KCTD12, LAPTM5, LSP1, LYZ, MAF, MGP, MS4A6A, PLD4, PLXDC2, RGS1, RNASE1, SAT1, SPI1, SPP1, SRGN, STAB1, TAGLN, TMSB4X, TXNIP, ZFP36, ZFP36L1
Column: 13073_2026_1814_MOESM3_ESM.xlsx-Robust_NMF_Programs-CPP_11_rank2-10_run4_3

Genes (50): AASS, ABCC5, ADAMTS10, ANXA2R, ARGLU1, BPIFB4, CCL2, CCN1, CCN2, CCNL1, CENATAC, CHI3L1, COL27A1, DOCK3, DUSP1, EFS, EGR1, FAM219A, FOS, FYB2, IER2, IMMP2L, IRF1, JUN, JUNB, MAP3K8, MCL1, MEGF6, MICALL2, MPP3, MUC1, NFKB2, NFKBIA, NR4A1, NSMF, OBSCN, PXDN, RORA, SARS2, SH3GLB2, SIN3B, SNRNP70, SOCS3, TAPBP, TNFAIP2, TPM1, TPM2, TRAF1, TSPYL2, ZFP36
Column: 13073_2026_1814_MOESM3_ESM.xlsx-Robust_NMF_Programs-CPP_11_rank2-10_run6_2

Genes (50): ABCA4, AHCYL2, CA2, CDH3, CEL, CKB, CLIC6, COX7A1, DNER, ENPP2, F5, FBLN1, FBP2, FOLR1, FZD8, GALNT11, GDF15, HTR2C, HVCN1, IFI6, MFRP, MMP14, MT-ATP6, MT-CO2, MT-CO3, MT-CYB, MT-ND1, MT-ND2, MT-ND4, MT-ND4L, MT-ND5, NT5DC1, NTRK2, OGDHL, PEG3, PPP1R1B, PRLR, PRSS12, RELN, RPE65, SERPINF1, SFRP1, SLC13A4, SLC39A12, SLC4A10, SOD3, SOSTDC1, TGFBI, TTR, TUBB4B
Column: 13073_2026_1814_MOESM3_ESM.xlsx-Robust_NMF_Programs-CPP_11_rank2-10_run9_4

Genes (50): ADAMTS1, AMOTL2, ARRDC3, ATF3, BHLHE40, BTG2, CCL2, CCN1, CCN2, CCNL1, CDKN2B, CEBPB, CEBPD, CSRNP1, DNAJB1, DUSP1, EGR1, ERRFI1, F3, FOSB, GADD45B, IER2, IRF1, JUN, JUNB, JUND, KDM6B, KLF10, LMNA, MAFF, MIDN, NFKBIA, NR4A1, NR4A3, PHLDA1, PPP1R15A, RCAN1, RHOB, RRAD, SDC4, SERPINA3, SLC25A25, SMAD3, SOCS3, SOD2, SPRY2, TIPARP, TSC22D2, ZFP36, ZNF217
Column: 13073_2026_1814_MOESM3_ESM.xlsx-Robust_NMF_Programs-CPP_12_rank2-12_run4_1

Genes (50): ADM, BCL2L2, BSX, CA9, CALB1, CDC42EP4, CDKN1B, CKB, CNN2, COL5A1, COXFA4L2, DDIT4, DHPS, DHRS3, ERN1, FTL, GABBR2, HILPDA, HK2, ID4, IFI27, IGFBP5, KLF15, LIFR, MT3, NUPR1, NWD1, P4HA1, PDZRN4, PHPT1, PRND, PRRC2A, PTGDS, RNF169, RSPO2, SCD, SEPTIN4, SLC16A3, SLC2A1, STAC2, STC2, TFRC, TNFRSF11B, TOMM7, TSC22D3, U2AF1L4, VEGFA, WFIKKN2, ZBTB16, ZNF589
Column: 13073_2026_1814_MOESM3_ESM.xlsx-Robust_NMF_Programs-CPP_12_rank2-12_run6_4

Genes (50): ADAMTS1, AEBP1, BICDL1, CAPS, CD24, CD9, CDH2, CDHR4, CETN2, CFAP184, CFAP263, CFAP58, CFB, COL6A2, CP, CRIP1, CROCC2, DPY19L1, ECM2, EFHD1, ESYT1, FRZB, FXYD6, GABRG1, GFRA2, IFI27, IFT46, IGFBP6, ITGA2, KCTD17, KRT7, KRT8, LRP2BP, LRRC10B, MDK, NNAT, PAM, PLPP3, PROM1, PTPRF, SLIT3, SSRP1, TEKT2, TMEM190, TMPRSS3, TMSB4X, TMX4, TPPP3, UCHL1, ZNF19
Column: 13073_2026_1814_MOESM3_ESM.xlsx-Robust_NMF_Programs-CPP_13_rank2-10_run4_4; 13073_2026_1814_MOESM3_ESM.xlsx-Remaining_Robust_NMFs-CPP_13_rank2-10_run4_4

Genes (50): AGBL2, CDHR3, CDK5RAP3, CFAP100, CFAP157, CFAP43, CFAP44, CFAP45, CFAP46, CFAP47, CFAP54, CFAP57, CFAP61, CFAP69, CFAP70, CFAP73, CFAP96, CIMAP1B, COL6A1, DNAAF1, DNAH10, DNAH7, DNAH9, DRC10, DYNC2I1, FRMPD2, HYDIN, IFT81, INTU, LENG8, LRRC71, LUC7L3, MAPK15, PILRB, PRMT7, SLC25A29, SNRPC, SPAG17, SPAG8, SPTAN1, SYNGAP1, TMEM232, TOGARAM2, TRPM3, TTLL5, TTLL9, UBXN11, ULK4, VWA3A, ZBBX
Column: 13073_2026_1814_MOESM3_ESM.xlsx-Robust_NMF_Programs-CPP_13_rank2-10_run5_2

Genes (50): APOE, ATP9B, BCL2L11, C1QA, C1QB, C1QC, C3, CD14, CD163, CD300A, CD74, CEBPD, CHODL, DDIT4, DOCK4, EMP3, F13A1, FBXW10, FCGBP, FCGR3A, FN1, GAA, HCLS1, HSPA6, INPP4B, KCTD12, KLF2, LAPTM5, LRFN4, LSP1, MGP, MT-ND6, NALCN, NBPF1, NR6A1, POLN, RGS5, RHOB, RIGI, RNASE1, SELENOP, SELL, SLC8A1, SPP1, SRGN, STAB1, SYCP2, TMSB4X, TNIP2, ZNF267
Column: 13073_2026_1814_MOESM3_ESM.xlsx-Robust_NMF_Programs-CPP_13_rank2-10_run7_3

Genes (50): ABCA4, AHCYL2, AIFM3, APOD, APP, CA2, CDH3, CLU, CST3, DCN, DDIT4, DNER, ENPP2, EPHX1, EZR, F5, FBLN1, FOLR1, FXYD1, HSPA1B, HSPB1, HTR2C, HVCN1, IFI6, IGFBP7, KLHL21, MFRP, MSX1, MT-ATP6, MT-CO2, MT-CO3, MT-CYB, MT-ND1, MT-ND2, MT-ND4, MT-ND4L, MT-ND6, PCP4, PPP1R1B, S100B, SELENOW, SERPINF1, SLC13A4, SLC22A17, SLC4A2, SLC5A5, SOSTDC1, TRMT9B, TYRP1, WFIKKN2
Column: 13073_2026_1814_MOESM3_ESM.xlsx-Robust_NMF_Programs-CPP_13_rank2-10_run9_2

Genes (50): ACADL, ADAMTS1, ADIRF, AGRN, AHNAK, AKAP12, APOL6, ARHGAP23, BGN, C19orf33, C1R, C1S, CDH2, CFI, COL1A2, COL9A3, CP, CPAMD8, FAM107A, GAL3ST3, ID1, ID3, ID4, KIF5C, KRT8, LIX1, LRP1, LY6H, MDK, MFAP4, NLGN2, NUAK1, NUPR1, OLFML2A, PDE4D, PLEKHA4, PRELP, PTGDS, RASSF10, SAMD11, SEMA3C, SFRP2, SLC16A9, SLC38A2, SSRP1, SULF2, SYNC, WNT10B, WNT2B, ZFP36L2
Column: 13073_2026_1814_MOESM3_ESM.xlsx-Robust_NMF_Programs-CPP_13_rank2-10_run9_8

Genes (50): AQP1, BHLHE40, CCN1, CCN2, CCNYL1, DDIT3, DUSP1, EGR1, EGR2, EGR3, EMP1, EPHA2, F3, FHL2, FOS, GDF15, GEM, IER2, IER3, IFITM10, ITPKB, JUN, JUNB, KLF10, KLHL21, KRT5, LMNA, MAFF, MAFK, MAP2K3, MAP3K8, MDM2, MIDEAS, MSX1, NAB2, NFATC1, NR4A1, OBSCN, PDK4, PEG3, PIM3, PPARGC1A, RCAN1, RGS3, SAT1, SLC2A1, SLC5A3, TAGLN, TPM1, ZFP36
Column: 13073_2026_1814_MOESM3_ESM.xlsx-Robust_NMF_Programs-CPP_13_rank2-10_run9_9

Genes (50): AHCYL2, AIFM3, ATP13A4, ATP2B3, BSG, CLDN2, CLDN5, COL9A1, CST3, CTSD, ECRG4, ENPP2, F5, FGFR2, FOLR1, GALNT11, GSTM3, IGFBP2, IGFBP7, KCNJ13, LGALS3BP, MT-ATP6, MT-CO2, MT-CO3, MT-CYB, MT-ND3, MT-ND4, MXRA7, NPC2, NT5DC1, NTRK2, PBXIP1, PPP1R1B, PRSS12, SELENOW, SERPINF1, SFRP1, SHISA5, SLC13A4, SLC16A12, SLC22A17, SLC2A12, SLC39A12, SLC4A2, TMEM59, TRMT9B, TRPM3, TTR, VAT1L, WFIKKN2
Column: 13073_2026_1814_MOESM3_ESM.xlsx-Robust_NMF_Programs-CPP_14_rank2-12_run3_2

Genes (50): ATP1B2, BGN, C1R, C1S, CADM3, CALB1, CDH11, CFB, CFI, CHGB, CLDN19, COL2A1, COL9A2, CP, CPE, CTNNA2, GPCPD1, GPRC5B, ID4, ITGA7, ITIH5, JAM2, JUNB, LIX1, LRP1, MAT2A, MATN2, MDK, MFAP4, MRC2, PI16, PODXL, PRKG1, PTGDS, PTN, S100B, SDC3, SFRP2, SFRP4, SLC16A9, SPARCL1, SPOCK2, TIMP3, TMEM130, TTYH1, WLS, WNK2, WNT2B, ZFP36L2, ZNF423
Column: 13073_2026_1814_MOESM3_ESM.xlsx-Robust_NMF_Programs-CPP_14_rank2-12_run4_2

Genes (50): A2M, AIF1, APOE, ARHGDIB, C1QA, C1QB, C1QC, C3, CD14, CD4, CD74, COL1A1, COL1A2, COL3A1, COL4A1, CORO1A, CSF1R, CTSS, CYBB, DCN, DENND3, ENG, FCGBP, FCGR3A, FGL2, FN1, GIMAP4, GSN, HCLS1, ITGB2, KCTD12, LAPTM5, LSP1, LUM, MS4A6A, MT-ND6, PADI2, PFKFB3, PLD4, RNASE1, SAT1, SPI1, SPP1, SRGN, STAB1, TAGLN, TMSB4X, TYROBP, ZCCHC24, ZFP36L1
Column: 13073_2026_1814_MOESM3_ESM.xlsx-Robust_NMF_Programs-CPP_14_rank2-12_run4_4

Genes (50): ACOT11, ADAMTS10, APBB3, ARHGAP33, CFAP100, CHD2, COL9A2, CSAD, DDX17, DNMT3A, EGR1, ENOSF1, EXD3, FOS, GPCPD1, GRM8, IER2, IMMP2L, INF2, ITGA7, L3HYPDH, LAMA5, LMBR1L, LUC7L, LUC7L3, MATCAP1, MICALL2, MXI1, NPHP3, NR4A1, OBSCN, OBSL1, PABPC1L, PGGHG, PHC1, PILRB, PLA2G4B, PLA2G6, PLEKHG5, PRKG1, RAB17, RARG, RGL3, ROBO3, RSRP1, SAMD5, SH3GLB2, TMUB2, TNFRSF25, WNK2
Column: 13073_2026_1814_MOESM3_ESM.xlsx-Robust_NMF_Programs-CPP_14_rank2-12_run7_2

Genes (50): AGBL2, ANXA1, BICDL1, CAPS, CCDC60, CCDC78, CD24, CDHR3, CDHR4, CEP83, CETN2, CFAP157, CFAP45, CFAP73, CIMAP1B, CIMIP1, CLDN4, COL5A1, CRIP1, CROCC2, DLEC1, DLX5, DNAAF1, DNAH11, DNAH12, DNAH9, DOCK5, EPPK1, FRMPD2, FXYD6, GSTCD, ITGA2, KLHDC8A, KRT7, LMO2, NNAT, PDE5A, PRND, RDH10, RSPH1, SLC47A2, SPMIP6, STRIP2, SYNE1, THBS1, TMX4, TNNI3, TPPP3, TYMP, UCHL1
Column: 13073_2026_1814_MOESM3_ESM.xlsx-Robust_NMF_Programs-CPP_14_rank2-12_run8_6

Genes (50): ADCYAP1R1, APC2, BGN, BICD1, C1R, C1S, CALB1, CD74, CDH11, CEBPD, CFB, CFI, CLU, COL1A1, COL1A2, COL2A1, COL9A2, CST3, CTNNA2, GFAP, GPCPD1, GPRC5B, GSN, ITGA7, JUNB, KCTD12, LRP1, MAF, MAT2A, MFAP4, MGST1, MRC2, MXI1, NR2F1, NR4A1, NTRK2, PHLDA1, PRKG1, PTGDS, PTN, RUSC1, SFRP2, SHC1, SLC16A9, SPARC, SYNPO, VIM, WLS, WNT2B, ZFP36L2
Column: 13073_2026_1814_MOESM3_ESM.xlsx-Robust_NMF_Programs-CPP_15_rank2-12_run2_1

Genes (50): AHCYL2, ALDH9A1, AMOTL2, APP, BEX3, CD74, CDK6, CP, CPE, CSRNP3, CTSB, DAB2, DKK3, EFEMP1, ENPP2, F5, FBLN1, FBLN5, FOLR1, FSTL1, FTH1, IGF1, IGFBP6, IGFBP7, KRT5, MT-ATP6, MT-CO2, MT-CO3, MT-CYB, MT-ND1, MT-ND2, MT-ND3, MT-ND4, MT-ND4L, MT-ND5, MT-ND6, MYL9, PCP4, PEG3, PLTP, PPP1R1B, PRAP1, SELENOP, SFRP1, SLC22A17, SLC2A12, SPARCL1, TIMP3, TMT1A, WFIKKN2
Column: 13073_2026_1814_MOESM3_ESM.xlsx-Robust_NMF_Programs-CPP_15_rank2-12_run3_2

Genes (50): AGBL2, AKNA, ANKMY1, C6orf118, CCDC187, CCDC33, CCDC60, CCDC78, CDHR3, CFAP100, CFAP43, CFAP45, CFAP46, CFAP47, CFAP52, CFAP70, CIMAP1B, COL5A1, CROCC2, DLEC1, DNAAF1, DNAAF3, DNAH1, DNAH10, DNAH12, DNAH6, DNAH7, DNAH9, DOCK5, DRC10, EPPK1, FRMPD2, HAGHL, LRRC46, LRRC71, MAPK15, NEK10, ODAD1, ROPN1L, SPAG17, SPAG8, SYNE1, TOGARAM2, TRPV4, TYMP, UBXN11, ULK4, VWA3A, WDR90, ZBBX
Column: 13073_2026_1814_MOESM3_ESM.xlsx-Robust_NMF_Programs-CPP_15_rank2-12_run3_3

Genes (50): A2M, ADAP2, AIF1, APOE, ARHGDIB, ARRB2, C1QA, C1QB, C1QC, C3, CD14, CD163, CD4, CD68, CD74, COL1A1, COL1A2, COL3A1, CSF1R, CTSB, CTSC, DCN, DOCK4, F13A1, FCER1G, FCGBP, FGD2, FGL2, FN1, HCLS1, ISG15, ITGB2, KCTD12, LAPTM5, LCP1, LGALS9, LRCH1, LYZ, MAFB, MS4A6A, MS4A7, MT-ND6, PADI2, RCN3, RNASE1, SPI1, SPP1, SRGN, STAB1, TMSB4X
Column: 13073_2026_1814_MOESM3_ESM.xlsx-Robust_NMF_Programs-CPP_15_rank2-12_run7_7

Genes (50): ACTRT3, AP4E1, ATF3, BAG3, BTG2, CCDC194, CCN1, COL5A1, COL6A1, CRYAB, DEDD2, DNAJA4, DNAJB1, DNAJB4, DUSP1, EGR1, FOS, FOSB, HSP90AA1, HSPA1A, HSPA1B, HSPA6, HSPA8, HSPB1, HSPB8, HSPD1, HSPE1, HSPH1, IER2, JUN, JUNB, JUND, KLHL25, LAG3, MCL1, MEGF6, NPHP3, NR4A1, NR4A2, NR4A3, OBSCN, PCF11, PLEKHG5, PPP1R15A, RHOB, SERPINH1, TRIM26, UBB, ZFAND2A, ZFP36
Column: 13073_2026_1814_MOESM3_ESM.xlsx-Robust_NMF_Programs-CPP_15_rank2-12_run8_3

Genes (50): ABHD11, AGRN, AJAP1, ATF5, BST2, CD24, CENATAC, CMPK2, COL6A1, DDX60, FBN3, FMN1, FRZB, HERC6, HHIP, IFI27, IFI44, IFI44L, IFI6, IGF1, IGSF9B, IRF7, ISG15, KCNH3, KIF12, KRT7, KRT8, KRT80, LAMA5, MAFK, MSLN, MX1, NTN4, NUAK1, OAS1, OAS2, OAS3, PLEKHH2, PLPP3, PLSCR1, RIGI, RSAD2, SHLD3, SLC38A11, SLPI, SREBF1, STAT1, TMPRSS3, TMTC1, XAF1
Column: 13073_2026_1814_MOESM3_ESM.xlsx-Robust_NMF_Programs-CPP_15_rank2-12_run10_5

Genes (50): C6orf141, CALD1, CCN2, CDKN2B, CFI, COL1A1, COL9A2, CRYAB, CXCL14, DRAM1, EMP1, FBLN2, GBP3, HSD17B2, HSPB7, ITGA7, LAYN, LEFTY2, LOXL1, MAN2A1, MCAM, MFAP4, MRTFA, MSX2, MYL9, NINJ1, PALLD, PCSK6, PHLDA1, PLK3, PTX3, PXDN, RASL10B, RELB, RUNX1, SAT1, SCARF2, SHB, SHC1, SMC6, SPARC, SPEG, SPRY4, SRGAP1, SYNPO, TAFA3, TAGLN, TPM1, TYMS, WNT2B
Column: 13073_2026_1814_MOESM3_ESM.xlsx-Robust_NMF_Programs-CPP_15_rank2-12_run11_1

Genes (50): AEBP1, ANXA1, ARC, ARID5B, BAIAP2, BICD1, CDKN1A, CEBPB, CHST11, CNN3, CRY1, DENND2B, DOT1L, EMP1, ENO2, EPHA2, ERRFI1, F3, FLNA, GDF15, GEM, GJC1, GPAT3, IFRD1, ITGA3, KDM6B, KLF10, LAMC1, LMNA, MAP2K3, MAT2A, MIDN, NAB2, NFATC2, NFIL3, PHLDA1, PMAIP1, S100A10, SDC3, SERPINE1, SLC2A1, SPHK1, SPRY2, SPRY4, THBS1, TNFRSF12A, UGDH, VCL, VMP1, ZYX
Column: 13073_2026_1814_MOESM3_ESM.xlsx-Robust_NMF_Programs-CPP_16_rank2-12_run6_4; 13073_2026_1814_MOESM3_ESM.xlsx-Remaining_Robust_NMFs-CPP_16_rank2-12_run6_4

Genes (50): ANKRD37, AQP1, ARID5B, BCAR1, BHLHE40, CAPN13, CD46, CDKN1A, CHST11, CRYAB, EPHA2, ERRFI1, ETS2, FOSL2, GADD45B, GDF15, HDAC7, IER3, IFRD1, IRS2, ITPKC, ITPRIP, KLF6, LMNA, MAP2K3, MAT2A, MIDN, MT2A, MYOF, NABP1, PHLDA1, PIM1, RCAN1, SAT1, SBNO2, SDC4, SERPINA3, SLC2A1, SOCS3, SPOCD1, STOM, TGIF1, TM4SF1, TMEM158, TNFRSF12A, UAP1, UGCG, UGDH, VMP1, ZFP36
Column: 13073_2026_1814_MOESM3_ESM.xlsx-Robust_NMF_Programs-CPP_17_rank2-12_run3_1

Genes (50): A2M, APOE, ARHGDIB, ARRB2, AZIN1, C1QB, C1QC, C3, CD14, CD163, CD74, CSF1R, CXCR4, EPB41L2, FCGBP, FCGR3A, FTH1, FXYD5, GPR34, HBA2, HBB, HCLS1, HMOX1, ITPRIPL2, KCTD12, LAPTM5, LGALS1, MAFB, MARCKS, MFSD1, MT-ND5, NDUFA11, NINJ1, RGS1, RNASE1, RRM2B, SLA, SNAP23, SPP1, SRGN, STAB1, TMEM106A, TMEM176B, TMEM238, TMSB4X, TREM2, TRIP4, TYROBP, VASH1, VIM
Column: 13073_2026_1814_MOESM3_ESM.xlsx-Robust_NMF_Programs-CPP_17_rank2-12_run4_2

Genes (50): ABCA4, BTG2, CA2, CCDC194, CCNL2, CCNO, CDK5RAP3, CITED2, CLK2, CRABP2, CSF1, DCAF8, DEAF1, DNAJB1, DUSP2, ECEL1, EGR1, EXTL3, FHIP1A, FOS, FOSB, GNB3, GRP, HSP90AA1, HSP90B1, HSPA1A, HSPA1B, HSPB1, HSPD1, HSPH1, ID1, ID3, IER2, JUN, KAZALD1, KCNJ13, LAMA5, LRRC37A3, MYNN, NR4A1, NR4A2, PTP4A3, RAB1B, SAMD11, SERPINH1, SRSF7, TRPM3, VWA5B1, WHRN, ZC3HAV1
Column: 13073_2026_1814_MOESM3_ESM.xlsx-Robust_NMF_Programs-CPP_17_rank2-12_run8_1

Paper: PMC13737775 (part 5 of 5)
